Paper: PMC11927936
Source: Rummagene, which extracts columns of genes from supplementary tables. Genes are given as human symbols even where the study used another organism, and not in the table's order.

Column: 1984-3143-ar-22-1-e20240067.nxml-Table_2-Genes
Genes (6): BMP15 CCNB2 GDF9 PRLR SLC8A3 TMEM154
